Paper: PMC6751828
Source: Rummagene, which extracts columns of genes from supplementary tables. Genes are given as human symbols even where the study used another organism, and not in the table's order.

Column: 12864_2019_6079_MOESM3_ESM.xlsx-Table_S1-Unnamed_1
Caption: ECA4, ECA6, ECA7, ECA10 and ECA17 (Additional file 1: Figure S1a). In Exmoor ponies, **3**  Additional file 3: Table S1. Genes located within consensus homozygous segments in Exmoor ponies
Genes (167): FAM149B1, KMT2A, CEMIP2, MANSC4, KCNE3, FAM227B, STK3, GLIS3, B4GALNT2, ZFAND5, CHD1, PCDHA12, DENND2B, RGMB, BBS12, SLC25A31, CAMK4, PCDHAC2, SLC6A1, HAO1, REEP2, RCL1, RBMS1, LONP2, POLD3, TENM3, KDM3B, GNAQ, KLHL42, STARD4, TMCO1, PRKCZ, BHLHE40, GPR141, PPFIBP1, RGS22, PHF10, SEMA6D, GDPD1, ATRIP, MFSD8, YPEL2, ECD, HERC2, HSPA4L, VPS13A, TTC36, IL27RA, NCKIPSD, LIPT2, SHISA5, SYCE2, SECISBP2L, PHKB, TMX4, FARSA, CELSR3, PLEKHB1, CD302, COPS2, CALR, A2M, P4HA3, ZNF143, WEE1, HSPA9, SLC26A6, SLCO4C1, MRPL48, ITPR1, EGR1, SUPT4H1, TSPAN9, BBS9, GABRD, CCDC91, WDR27, OR51G2, PRMT8, PCDHB15, RLN3, PLXNB1, UCN2, STK33, KIF5C, RIMS1, DNAJC9, CEP152, CTNNA1, ZFYVE27, AKIP1, SPATA6L, PGM2L1, GRIN2B, MBD5, ITPRID1, ATP11B, UQCRC1, HLF, UBE2Z, GOLGA7B, ANXA1, SLC27A6, PHACTR3, PPARGC1A, PTHLH, PPP1R17, BMP2, RNF169, IGF2BP1, MYSM1, DAB1, PCDHB14, CR1, ANKHD1, OSTF1, HPSE2, ASF1B, SCN3A, SNF8, IP6K2, ETF1, SEMA3D, MARCHF7, OR51A7, WDR36, PCSK5, ZBTB20, DENND5A, PCDHGC5, GDA, RNF43, PTPRC, PHC1, GALK2, CFAP70, CDK14, SWAP70, RAB6A, SHC4, USP54, CYSTM1, RAD23A, INTU, PPP3CB, PCDHGA2, PFKFB4, SLC12A1, IPO7, VPS13B, TMEM25, SLC25A2, TMEM89, PCDH7, MCF2L2, PCDHGA1, TANC1, GCDH, DTWD1, ISOC1, VGLL4, CCDC51, DAND5, ABCC11, TREX1, MRPS35, CRTAC1
